Paper: PMC9039399
Source: Rummagene, which extracts columns of genes from supplementary tables. Genes are given as human symbols even where the study used another organism, and not in the table's order.

Column: DataSheet1.xlsx-Supp_table_4-Supplementary_Table_4_List_of_known_and_candidate_cancer_predisposing_genes_compiled_by_revision_of_the_scientific_literature
Caption: Click here for additional data file
Genes (211): ABCB11, ALK, ANKRD26, APC, APOBEC3B, AR, ATM, ATR, AXIN2, BAP1, BARD1, BLM, BMPR1A, BRAF, BRCA1, BRCA2, BRIP1, BTK, BUB1B, CASP10, CBL, CDC73, CDH1, CDK4, CDKN1B, CDKN1C, CDKN2A, CEBPA, CFTR, CHEK2, COL7A1, CREBBP, CTR9, CXCR4, CYLD, DDB2, DDX41, DHCR7, DICER1, DIS3L2, DKC1, DOCK8, DROSHA, EGFR, ELANE, EP300, EPCAM, ERBB4, ERCC1, ERCC2, ERCC3, ERCC4, ERCC5, ETV6, EXT1, EXT2, FAH, FANCA, FANCC, FANCD2, FANCE, FANCF, FANCG, FANCI, FANCL, FANCM, FAS, FASLG, FAT1, FGFR2, FGFR3, FH, FLCN, FMR1, G6PC3, GATA2, GBA1, GJB2, GLI3, GNAS, GPC3, GPR161, HABP2, HAX1, HFE, HMBS, HNF1A, HRAS, IKZF1, ITK, JMJD1C, KDM3B, KDR, KIF1B, KIT, KLHDC8B, KRAS, L2HGDH, LMO1, LZTR1, MAP2K1, MAP2K2, MAX, MEN1, MET, MITF, MLH1, MLH3, MPL, MRE11, MSH2, MSH3, MSH6, MTAP, MUTYH, NBN, NDRG4, NF1, NF2, NHP2, NOP10, NPAT, NRAS, NSD1, NTHL1, NTRK1, NYNRIN, PALB2, PAX5, PDGFRA, PHOX2B, PMS1, PMS2, POLD1, POLE, POLH, POT1, PRDM9, PRF1, PRKAR1A, PRSS1, PTCH1, PTEN, PTPN11, PTPN13, RAD51, RAD51C, RAD51D, RAF1, RB1, RBM8A, RECQL, RECQL4, REST, RET, RHBDF2, RINT1, RIT1, RMI2, RNF43, RPS19, RPS20, RUNX1, SAMD9, SAMD9L, SBDS, SDHA, SDHAF2, SDHB, SDHC, SDHD, SERPINA1, SETBP1, SH2B3, SH2D1A, SHOC2, SLC25A13, SLX4, SMAD4, SMARCA2, SMARCA4, SMARCB1, SMARCE1, SOS1, SPOP, SPRTN, SRP72, SRY, STAT3, STK11, SUFU, TERT, TFAP2A, TGFBR1, TGFBR2, TMEM127, TP53, TP63, TRIM28, TSC1, TSC2, TSHR, UROD, VHL, WAS, WRN, WT1, XPA, XPC, XRCC2, XRCC3

Column: DataSheet1.xlsx-Supp_table_5-Unnamed_1
Caption: Click here for additional data file
Genes (10): APC, CHEK2, DROSHA, ERCC5, FAH, MSH2, MUTYH, RPS19, TGFBR2, VHL

Column: DataSheet1.xlsx-Supp_table_6-Unnamed_1
Caption: Click here for additional data file
Genes (24): ABCB11, ABCB4, ABCC2, ABCC3, AFP, ALB, CYP1A1, CYP1A2, CYP2C19, CYP2C8, CYP2C9, CYP2D6, CYP3A7-CYP3A51P, FAH, FOXA2, KRT7, KRT8, MET, NR1I2, ONECUT1, PAH, POU5F1, PPARG, SOX17

Column: DataSheet1.xlsx-Supp_table_7-Unnamed_3
Caption: Click here for additional data file
Genes (1679): AAK1, AARS2, ABCA12, ABCA3, ABCA4, ABCC3, ABCC5, ABCF2, ABCG5, ABHD12, ABI2, ABLIM1, ABLIM3, ABTB2, ABTB3, ACACB, ACCS, ACIN1, ACLY, ACMSD, ACOX3, ACOXL, ACP4, ACRBP, ACSM2B, ACTMAP, ACTN4, ACTR1B, ACTR8, ACVR1, ADAM11, ADAM12, ADAM15, ADAM22, ADAMTS12, ADAMTS2, ADAMTSL2, ADCK2, ADCK5, ADCY1, ADCY3, ADD2, ADGRA2, ADGRB1, ADGRB3, ADGRG1, AEBP2, AFAP1, AFF3, AFF4, AFP, AGAP2, AGBL4, AGMO, AGO1, AGR2, AGT, AGXT, AHCY, AHCYL2, AK8, AKR1E2, AKT1, ALDH1A3, ALK, ALKBH4, ALKBH5, ALKBH8, ALOX5AP, AMPD3, ANAPC2, ANK2, ANKDD1B, ANKMY2, ANKRD44, ANKRD52, AOPEP, AP1G1, AP1G2, AP1S2, AP1S3, AP3D1, APBB1, APCDD1L, APOL2, APOL4, ARAP3, ARB2A, ARFGAP1, ARHGAP20, ARHGAP33, ARHGDIA, ARHGEF10, ARHGEF10L, ARHGEF12, ARHGEF2, ARHGEF25, ARHGEF37, ARID2, ARID3A, ARID4A, ARID5A, ARIH2, ARL6IP4, ARMH3, ARMH4, ARRB2, ASAP1, ASS1, ATAD2, ATAD3A, ATAD3C, ATF7, ATG4B, ATIC, ATL1, ATOH8, ATP10D, ATP13A2, ATP1A1, ATP2A2, ATP4A, ATP5PD, ATP6AP1, ATP6V0A1, ATP7B, ATP8B2, ATP8B3, ATP9A, ATP9B, AURKB, AVPR2, AZIN2, BANP, BAP1, BARD1, BAZ1B, BAZ2A, BCAN, BCAR1, BCAT2, BCR, BEST3, BFSP2, BICD1, BICRA, BLMH, BLTP1, BLTP2, BLTP3A, BPIFA1, BPIFB6, BRAF, BRCA2, BRD3, BRD8, BRDT, BRF2, BRSK2, BTAF1, BTBD3, BTBD9, BTN3A3, BTRC, C11orf86, C1orf159, C1orf167, C20orf204, C2CD2L, C2CD3, C5orf24, C5orf52, C8A, CA14, CA4, CABP1, CACNA1D, CACNA2D3, CACNA2D4, CACNB1, CACTIN, CADM1, CALB2, CALM2, CALML6, CALU, CAMK2D, CAMTA1, CAPN13, CAPN2, CAPN5, CAPN8, CAPZB, CARD16, CARD9, CARHSP1, CARM1, CASKIN2, CASP10, CASP2, CASP8, CASQ2, CASZ1, CATSPERB, CBS, CBX7, CCBE1, CCDC110, CCDC136, CCDC149, CCDC154, CCDC158, CCDC17, CCDC171, CCDC174, CCDC180, CCDC190, CCDC28B, CCDC62, CCDC81, CCDC88B, CCDC90B, CCDC93, CCDC97, CCM2L, CCNL1, CD177, CD69, CD99, CDC25C, CDC42BPG, CDC50B, CDC6, CDCA5, CDCA7, CDCA7L, CDH11, CDH22, CDH5, CDH7, CDK12, CDKN2B, CDKN3, CDON, CDR2L, CEACAM6, CEACAM8, CELSR3, CEP128, CEP152, CEP162, CEP63, CEP95, CFAP299, CFAP43, CGNL1, CHAF1A, CHAF1B, CHD4, CHD8, CHD9, CHDH, CHEK1, CHERP, CHIC1, CHID1, CHRDL2, CHRNA7, CHST10, CHSY3, CIBAR1, CILK1, CISD2, CKAP5, CKM, CLASP2, CLCF1, CLEC12B, CLTA, CMSS1, CMTM7, CNGA3, CNGB3, CNIH3, CNNM3, CNTLN, COBL, COG4, COL12A1, COL13A1, COL16A1, COL17A1, COL18A1, COL20A1, COL22A1, COL27A1, COL4A3, COL4A4, COL5A3, COL6A1, COL6A2, COL9A2, COLEC11, COLQ, COPB1, COPB2, COXFA4L2, CPA6, CPLANE1, CPSF1, CPT1A, CPT1B, CPTP, CPZ, CREB5, CREBBP, CRELD1, CRHR2, CRIPTO, CRY2, CRYBG2, CSAD, CSF2RB, CSF3R, CSMD1, CSMD2, CSMD3, CSN1S1, CSNK1A1, CSNK2B, CSPP1, CTDNEP1, CTDP1, CTNNA2, CTNNAL1, CTSB, CTTN, CUEDC1, CUX1, CWC22, CXADR, CXCL2, CYFIP2, CYP27A1, CYP46A1, DAAM1, DAO, DBT, DCAF1, DCAF11, DCDC2C, DCHS1, DDAH1, DDX5, DDX50, DDX54, DDX6, DEDD2, DENND2C, DENND3, DERL1, DGAT1, DGCR8, DGKD, DGKQ, DGKZ, DGUOK, DHPS, DHX35, DHX37, DHX9, DIAPH1, DIXDC1, DKK3, DLGAP1, DLK1, DLST, DMAC2, DMBT1, DMPK, DMRTB1, DNAAF3, DNAH2, DNAH7, DNAH9, DNAI7, DNAJA3, DNAJB11, DNAJC13, DNAJC14, DNAJC18, DNMT1, DNMT3A, DNMT3L, DOCK1, DOCK2, DOCK3, DOCK4, DOCK5, DOCK8, DOK5, DOK6, DOP1B, DPF3, DPH1, DPM1, DPP10, DPP4, DPP6, DPP7, DPYSL2, DPYSL3, DRAM2, DRC11, DRC7, DRC9, DRD2, DSC2, DSC3, DSCAML1, DSE, DTNA, DTNB, DTNBP1, DUOX1, DUS2, DYNC1H1, DYNLT5, DYSF, DZIP1, E2F3, ECE1, ECH1, ECT2L, EFCAB3, EFCAB5, EFEMP1, EFHD1, EFNA5, EGFR, EGLN2, EHMT1, EIF3M, EIF5A, ELAPOR1, EME1, EMILIN2, EML6, ENO4, ENTPD1, ENTPD4, ENTPD5, ENTPD6, EP400, EPB41L4A, EPB41L4B, EPG5, EPHA2, EPHX2, EPX, ERCC4, ERFE, ERICH1, ERICH6, ERMARD, ESCO2, ESM1, ESPL1, ESR2, ESYT3, ETS1, EVC2, EVL, EXO1, EXOC3, EXOG, EYA1, EZH1, EZH2, F13A1, F2, FAAH, FADS2, FAF1, FAIM, FAM178B, FAM181A, FAM78B, FAM89B, FAM91A1, FANCA, FANCM, FAT3, FBL, FBLN5, FBN1, FBXO9, FBXW11, FBXW5, FCRLA, FERMT3, FGA, FGD5, FGF12, FGFR1, FGFR3, FHDC1, FICD, FIGN, FKBP10, FKBP11, FKBP1A, FLNB, FLNC, FLOT1, FLT1, FLYWCH1, FMNL3, FMO3, FN1, FNDC3B, FOXK1, FRAS1, FREM1, FRMD4A, FRMPD2, FRYL, FSCN2, FSD1L, FSD2, FSIP1, FXR2, FXYD3, FXYD7, FYN, FYRD1, GABRA1, GABRA5, GABRB1, GALK1, GALK2, GALNS, GALNT17, GALNT8, GALR1, GANC, GAS7, GATA4, GATD1, GBP5, GC, GCKR, GCN1, GDAP1L1, GEMIN5, GFRA2, GGT7, GIPR, GLG1, GLI1, GLIPR2, GLRX2, GLTPD2, GLUD1, GMPR2, GMPS, GNAL, GNAO1, GNB3, GNE, GNG7, GNPDA2, GNPTG, GOLGA3, GOSR2, GP6, GPATCH4, GPI, GPR61, GPRC5D, GPRC6A, GPRIN3, GPSM1, GRAMD1A, GRAMD2B, GREB1L, GRHL1, GRHL2, GRID2IP, GRIP2, GRK4, GSR, GSTP1, GTF3C1, GTPBP4, GYPE, GZMB, H1-8, H3-3A, HAGHL, HDAC2, HDAC4, HDAC5, HDAC9, HEBP1, HECTD2, HECTD4, HECW1, HEMK1, HERC2, HES7, HEXD, HGFAC, HHATL, HHIPL1, HIF1A, HIF1AN, HIPK2, HIRA, HMCN1, HMCN2, HMGCL, HMGN3, HNRNPA1, HNRNPL, HNRNPUL1, HOMER1, HOMER2, HSD17B3, HSPA5, HSPA9, HSPD1, HSPH1, HTT, IARS2, ICE1, ICOSLG, IDH3B, IDI2, IFFO1, IFT172, IGF2BP2, IGFN1, IGHMBP2, IGSF9, IGSF9B, IK, IKBIP, IKZF3, IL12RB1, IL12RB2, IL17RC, IL1RAP, IL22RA1, IL32, IL36G, IL36R, IL37, IL38, IL3RA, ING5, INPP1, INPP4A, INTS10, INTS6, INTS7, IPO4, IQCC, IQSEC1, IRAK3, ITCH, ITGA5, ITGA7, ITGAX, ITGB7, ITIH5, ITPK1, ITPR3, ITSN1, IVNS1ABP, JAG2, JAK2, JAKMIP2, JAKMIP3, JAM2, JMJD1C, JMJD6, JRK, JSRP1, JUP, KALRN, KANK3, KANSL3, KAT2B, KATNB1, KCNAB3, KCNH3, KCNH8, KCNIP1, KCNK1, KCNK10, KCNN4, KCNQ1, KCNQ3, KCNT1, KCNU1, KCTD18, KCTD5, KDM2B, KDM3A, KDM3B, KIAA1671, KIAA1755, KIF11, KIF15, KIF1A, KIF20A, KIF21B, KIF5C, KIF6, KIN, KISS1R, KLC2, KLF12, KLF8, KLHL17, KLHL3, KLHL30, KLHL7, KLK4, KMT2B, KNCN, KPNA1, KPNA4, KPTN, KRT1, KRT23, KRT3, KRT7, KRT79, KRT8, KRTCAP3, KSR1, KY, KYAT3, L2HGDH, L3HYPDH, LAMA3, LAMB4, LAMC1, LAMC3, LAMP2, LANCL2, LARP1, LARS1, LASP1, LATS1, LATS2, LCN6, LCNL1, LDB3, LEAP2, LEF1, LETMD1, LGALS1, LGALS13, LIG1, LIMCH1, LIMD1, LIMD2, LLGL2, LMBR1, LMF2, LMNTD2, LMO1, LMOD1, LONP1, LOX, LPL, LRCH1, LRCH3, LRFN5, LRIT1, LRP1B, LRP4, LRP5, LRP8, LRRC27, LRRC72, LRRC74A, LRRFIP1, LRRFIP2, LRRTM4, LSM12, LTBP2, LTK, LUC7L, LYRM7, LZTFL1, MAB21L3, MACF1, MACROH2A1, MADD, MAEA, MALT1, MAN1A2, MAN1C1, MAN2A2, MAP2K2, MAP2K4, MAP3K14, MAP4, MAP4K2, MAP4K3, MAP6D1, MAPK10, MAPK8IP1, MAPK8IP3, MAPT, MARK2, MAST3, MAT1A, MATN2, MBD1, MBD5, MBOAT7, MBP, MCCC2, MCF2L, MCF2L2, MCMBP, MCU, ME2, MECOM, MED12L, MED23, MED24, MED27, MEGF10, MEIOSIN, MEIS1, MELK, METTL25, MEX3D, MFGE8, MFSD12, MGAT4A, MGAT5B, MICALL1, MICU1, MICU3, MIER1, MIER3, MIGA1, MINK1, MKRN2, MLIP, MLXIPL, MMP12, MMP7, MMS19, MNDA, MOB2, MON1A, MON1B, MORC2, MOV10, MOV10L1, MPDZ, MPND, MPRIP, MRAP2, MRI1, MRNIP, MROH5, MRPL3, MRPS2, MRPS27, MSANTD2, MST1R, MT1G, MTA3, MTF2, MTMR14, MTMR6, MTUS1, MVB12A, MX1, MXRA5, MXRA8, MYBBP1A, MYF6, MYH1, MYH14, MYH9, MYL12B, MYL5, MYNN, MYO10, MYO18A, MYO19, MYO3B, MYO7A, MYO9B, MYOF, MYOM3, MYRF, MYT1, NAA25, NAA35, NAGPA, NAMPT, NANS, NAV2, NAV3, NBAS, NBEAL1, NBEAL2, NCALD, NCAM1, NCDN, NCOA5, NCOA6, NCOR2, NCR3LG1, NDRG1, NDUFA10, NDUFS7, NDUFS8, NEBL, NECTIN4, NEFM, NEIL1, NELFA, NEU4, NFKB1, NFX1, NGFR, NGLY1, NGRN, NHSL3, NIBAN2, NID1, NIF3L1, NIN, NIPSNAP3A, NLRC5, NLRP11, NLRP12, NLRP4, NME4, NME6, NOAZFP, NOD1, NOL4L, NOP14, NOTCH1, NOX5, NPEPL1, NPR2, NR2F2, NRBP2, NRG2, NRP2, NRSN1, NSD1, NSL1, NSUN2, NTM, NUB1, NUDT13, NUMA1, NUP107, NUP160, NUP188, NUP210L, NUP43, NUP58, NUP88, NYAP1, OBP2B, OCIAD2, ODF2, OGFOD3, OLFM1, OLFM2, OLFM3, OLIG2, OLR1, OPCML, ORC1, OSBP2, OSBPL10, OSBPL2, OSMR, OTOA, OTOG, OVCH1, P2RX3, P2RY10, P3H4, PA2G4, PADI3, PAH, PAPOLG, PAPPA, PARN, PASD1, PATJ, PAX3, PBRM1, PCBP3, PCGF2, PCGF3, PCM1, PCNX1, PCP2, PCSK4, PCSK5, PCYT2, PDCD5, PDE2A, PDE4B, PDE4C, PDE6A, PDE6B, PDE6H, PDE9A, PDK2, PDPK1, PEAK1, PER1, PEX11B, PEX19, PEX5, PEX5L, PFKFB3, PFKL, PFKM, PGBD5, PGC, PGGHG, PGM3, PHACTR3, PHC2, PHGDH, PHLDB2, PHLPP1, PHRF1, PIEZO1, PIGS, PIK3CA, PIK3CD, PIK3R1, PIKFYVE, PIP4K2C, PITHD1, PITPNA, PITPNM2, PIWIL3, PKD1L3, PKD2L1, PKDCC, PKHD1L1, PLA2G2A, PLB1, PLCB2, PLCB3, PLCD3, PLEKHA8, PLEKHB1, PLEKHD1, PLEKHG7, PLK3, PLPPR5, PLXNC1, PMP2, PMS2, PNKP, PNLIPRP1, PNPLA6, PODNL1, POFUT2, POLA2, POLDIP3, POLI, POLN, POLQ, POLR2F, POLR3K, POU2F1, POU6F1, PPARG, PPCDC, PPL, PPM1E, PPM1F, PPM1M, PPP1R12A, PPP1R12C, PPP1R13B, PPP1R21, PPP1R7, PPP2R5C, PPP5C, PPP6R3, PPT1, PRC1, PRCD, PRDM16, PREX1, PRKACA, PRKAR2A, PRKCH, PRKD3, PROK2, PROM2, PRPF38B, PRPF8, PRPSAP1, PSMB1, PSMB3, PSMB6, PSMC4, PSMD4, PSME1, PTBP2, PTCH1, PTMA, PTPN1, PTPN6, PTPRF, PTPRH, PTPRK, PTPRM, PTPRR, PTPRS, PTPRU, PWP2, PXDC1, PXDN, PXDNL, PYGO1, QDPR, QKI, QRSL1, R3HDM1, RAB17, RAB20, RAB26, RAB3GAP2, RAB3IL1, RAB41, RAB4B, RAB5B, RABL2A, RAD51B, RALGDS, RAMP1, RANBP9, RAP1B, RAP1GAP2, RAP2A, RAPGEF2, RAPGEF4, RAPGEFL1, RASEF, RASGEF1A, RASGRP4, RASSF8, RBBP8NL, RBFOX1, RBFOX3, RBM25, RBM26, RBM44, RBMS2, RBPMS, RCBTB2, RCCD1, RCN2, RCN3, RCOR2, RDX, REDIC1, REG1B, REG3G, RELB, RELL2, RELN, REM2, REN, REV1, REXO1, RFTN1, RFXANK, RGS6, RHBDF2, RHOT2, RICTOR, RIPOR3, RLBP1, RMDN1, RMP64, RNF115, RNF121, RNF13, RNF212, RNF25, RNF31, RNF43, RNPEP, ROCK1, ROCK2, RPGRIP1, RPL10A, RPL15, RPL19, RPL3, RPL5, RPS9, RRP1, RSL1D1, RSPO1, RSPRY1, RTBDN, RTN1, RUBCNL, RXRA, RYR1, RYR2, RYR3, SACM1L, SAFB2, SAG, SAP30BP, SAXO1, SAXO4, SBF1, SBNO2, SCAF1, SCARA5, SCCPDH, SCLY, SCMH1, SCN4B, SCN9A, SCRIB, SCUBE2, SCUBE3, SDC2, SDCCAG8, SDF4, SDK1, SEC13, SEC14L5, SEC16A, SEC22C, SEL1L, SEMA6C, SENP7, SEPSECS, SEPTIN12, SEPTIN9, SERINC5, SERPINA3, SERPINE2, SERPINI2, SESN3, SET, SETD4, SETD5, SF3B3, SFTPA1, SFTPB, SH2D5, SHANK1, SHANK3, SHC2, SHE, SHKBP1, SHOX2, SHQ1, SIGLEC1, SIGLEC12, SIK3, SIRAL2, SKAP1, SKIC2, SKIC3, SKOR1, SKOR2, SKP1, SLC13A3, SLC1A2, SLC22A12, SLC22A9, SLC23A1, SLC24A4, SLC25A15, SLC25A23, SLC25A25, SLC25A27, SLC27A4, SLC29A2, SLC29A4, SLC2A11, SLC34A3, SLC35A5, SLC35H1, SLC36A2, SLC38A3, SLC39A11, SLC39A12, SLC39A14, SLC39A5, SLC3A2, SLC43A1, SLC47A1, SLC4A10, SLC4A2, SLC4A8, SLC5A1, SLC5A10, SLC6A9, SLC71A1, SLC7A1, SLC9B2, SLC9C1, SLCO1C1, SLCO2A1, SLCO2B1, SLF1, SLIT2, SLIT3, SMARCA2, SMARCA5, SMARCAL1, SMARCC1, SMC1A, SMCHD1, SMCO2, SMIM29, SMIM8, SMPD1, SMTN, SNAP91, SND1, SNF8, SNRPF, SNTB2, SNTG1, SNTG2, SNX1, SNX17, SNX20, SNX30, SNX7, SOBP, SOCS2, SORL1, SOX13, SOX5, SP5, SPACA7, SPAG16, SPAG17, SPAG9, SPDYC, SPEG, SPG11, SPG21, SPG7, SPINK1, SPINK2, SPINT2, SPMAP2, SPOCD1, SPPL2A, SPRTN, SPTAN1, SPTBN4, SRCAP, SRCIN1, SRGAP3, SRPK2, SRRM1, SRSF6, SSBP2, ST3GAL4, ST3GAL5, ST6GALNAC2, ST7L, STAC, STIM1, STK11IP, STPG4, STX16, STX18, STX1A, STXBP5L, STXBP6, SULF2, SULT1A2, SULT4A1, SUN1, SUPT3H, SUPT5H, SUSD5, SUSD6, SYCE2, SYCP3, SYNRG, SYT13, SZT2, TACC1, TACR1, TAF13, TAF1B, TAF8, TAGLN3, TAMALIN, TARBP2, TASP1, TATDN1, TAX1BP3, TBC1D17, TBC1D22A, TBCD, TBCEL, TBPL2, TBX1, TCF4, TCF7, TCF7L2, TCTN2, TDRD5, TEAD1, TECPR1, TECRL, TEDC1, TEF, TENM4, TET2, TF, TFAP2A, TFAP2C, TGFBI, TGOLN2, TH, THBS3, THBS4, THNSL2, THOC1, THOC5, THSD7B, TIGD1, TIMELESS, TIMM44, TIRAP, TJP1, TK1, TKFC, TLE4, TLE6, TLL1, TLN1, TLN2, TM9SF4, TMC3, TMEM108, TMEM131L, TMEM171, TMEM175, TMEM18, TMEM181, TMEM202, TMEM234, TMEM247, TMEM25, TMEM268, TMEM269, TMEM39B, TMEM94, TMPRSS11A, TMTC2, TMTC4, TMX4, TNC, TNFRSF13B, TNKS, TNN, TNNI1, TNNT1, TNS3, TOLLIP, TOR1AIP2, TOR3A, TOX, TPCN1, TPCN2, TRA2A, TRA2B, TRAF2, TRAPPC11, TRAPPC12, TRAPPC8, TRDN, TRIM29, TRIM38, TRIM67, TRIM9, TRIO, TRIOBP, TRIP4, TRMT1, TRMT10B, TRPC4, TRUB1, TSLIG1, TSPAN13, TSPAN15, TSPAN3, TSPAN4, TSPAN5, TSPEAR, TSPOAP1, TSR3, TTBK1, TTC17, TTC21B, TTC7A, TTC7B, TTLL10, TTLL9, TUB, TUBA1B, TUBGCP4, TWNK, TXLNG, TXNDC15, TXNL4B, TYRO3, UBE2L6, UBE2O, UBE2W, UBE2Z, UBE3B, UBFD1, UBR4, UBXN11, UCP3, UGP2, UIMC1, UNC13A, UNC79, UNC80, UPF1, UQCC1, UQCRH, URM1, USH1C, USP15, USP16, USP2, USP20, USP24, USP31, USP32, USP50, UTP20, UTP25, UTP4, UTRN, VAC14, VAV1, VAV2, VCF2, VCP, VCPIP1, VGLL4, VILL, VPS13A, VPS13C, VPS18, VPS33B, VPS39, VPS53, VPS54, VPS8, VPS9D1, VSX1, VWA1, VWA3B, VWA5B1, VWDE, VWF, WAC, WBP1, WBP4, WDFY4, WDR1, WDR18, WDR20, WDR26, WDR27, WDR4, WDR45B, WDR48, WDR62, WDR76, WDR91, WFDC5, WNK1, WNT2, WNT9A, WRN, WSB1, WSCD2, WT1, WWP2, XAB2, XPO4, XPO5, XPO7, XXYLT1, YIPF2, YPEL4, ZAP70, ZBTB20, ZBTB46, ZBTB7A, ZCWPW1, ZDHHC19, ZDHHC23, ZDHHC5, ZEB2, ZFAT, ZFP1, ZFP90, ZFR, ZFYVE21, ZFYVE26, ZIC4, ZKSCAN1, ZKSCAN8, ZMAT3, ZMIZ1, ZMIZ2, ZMYND8, ZNF140, ZNF174, ZNF185, ZNF232, ZNF267, ZNF280D, ZNF287, ZNF33B, ZNF384, ZNF385A, ZNF385D, ZNF408, ZNF462, ZNF471, ZNF529, ZNF565, ZNF608, ZNF609, ZNF638, ZNF692, ZNF766, ZNF783, ZNF800, ZNF827, ZNRF1, ZSCAN30, ZSWIM8, ZXDC, ZYX

Column: DataSheet1.xlsx-Supp_table_8-Supplementary_Table_8_Description_of_rare_coding_variants_mapped_to_a_list_of_220_DNA_repair_genes_detected_in_30_HB_patients_and_19_healthy_controls
Caption: Click here for additional data file
Genes (216): ALKBH2, ALKBH3, APEX1, APEX2, APLF, APTX, ATM, ATR, ATRIP, ATRX, BARD1, BLM, BRCA1, BRCA2, BRIP1, CCNH, CDK7, CETN2, CHAF1A, CHEK1, CHEK2, CLK2, DCLRE1A, DCLRE1B, DCLRE1C, DDB1, DDB2, DMC1, DNA2, DNPH1, DNTT, DUT, EME1, EME2, ENDOV, ERCC1, ERCC2, ERCC3, ERCC4, ERCC5, ERCC6, ERCC8, EXO1, EXO5, FAAP100, FAAP20, FAAP24, FAN1, FANCA, FANCB, FANCC, FANCD2, FANCE, FANCF, FANCG, FANCI, FANCL, FANCM, FEN1, GEN1, GTF2E2, GTF2H1, GTF2H2, GTF2H3, GTF2H4, GTF2H5, H2AX, HELQ, HERC2, HFM1, HLTF, HMCES, HUS1, LIG1, LIG3, LIG4, MAD2L2, MBD4, MDC1, MGMT, MLH1, MLH3, MMS19, MNAT1, MPG, MPLKIP, MRE11, MSH2, MSH3, MSH4, MSH5, MSH6, MUS81, MUTYH, NABP2, NBN, NEIL1, NEIL2, NEIL3, NHEJ1, NTHL1, NUDT1, NUDT15, NUDT18, OGG1, PALB2, PARG, PARK7, PARP1, PARP2, PARP3, PARPBP, PAXIP1, PCNA, PDS5B, PER1, PMS1, PMS2, PNKP, POLA1, POLB, POLD1, POLD2, POLD3, POLD4, POLE, POLE2, POLE3, POLE4, POLG, POLH, POLI, POLK, POLL, POLM, POLN, POLQ, PRIMPOL, PRKDC, PRPF19, RAD1, RAD17, RAD18, RAD23A, RAD23B, RAD50, RAD51, RAD51B, RAD51C, RAD51D, RAD52, RAD54B, RAD54L, RAD9A, RBBP8, RDM1, RECQL, RECQL4, RECQL5, REV1, REV3L, RIF1, RMI1, RNF168, RNF4, RNF8, RPA1, RPA2, RPA3, RPA4, RRM2B, SEM1, SETMAR, SHLD2, SHLD3, SHPRH, SLX1A, SLX1B, SLX4, SMC5, SMC6, SMUG1, SPIDR, SPO11, SPRTN, SWI5, SWSAP1, TDG, TDP1, TDP2, TOP3A, TOPBP1, TP53, TP53BP1, TREX1, TREX2, UBE2A, UBE2B, UBE2N, UBE2T, UBE2V2, UNG, USP1, UVSSA, WDR48, WRN, XAB2, XPA, XPC, XRCC1, XRCC2, XRCC3, XRCC4, XRCC5, XRCC6, ZSWIM7
